Gene lists read by software from the paper's tables and supplementary files (Rummagene). Names were converted to human gene symbols, whatever the organism studied; row order is not kept.

Genes (19): MT1A, TP53, HSPA2, CRISPLD2, AREG, ESM1, CDK1, SEMA7A, GAPDH, CCND1, HGF, MKI67, ITGA3, ADAM8, MYOG, PCNA, MYH6, HMOX1, MYOD1
Column: fcell-13-1680263.nxml-TABLE_1-Gene

Paper: PMC12665707
